Paper: PMC4664896
Source: Rummagene, which extracts columns of genes from supplementary tables. Genes are given as human symbols even where the study used another organism, and not in the table's order.

Column: srep17307-s3.xls-Organelle_specific_phosphosites-Gene_Names_1
Caption: Supplementary Table 2
Genes (198): ABCC4, ABL2, ACLY, ADAM9, ADARB1, AFF4, AHNAK, AHNAK2, AMFR, ANAPC1, ANKLE2, ANKZF1, ANTXR1, ANXA2, ARHGEF18, ARHGEF2, ATP2B1, ATXN2L, BCAR3, BCLAF1, BOD1L1, BRAF, BRD9, CAD, CASK, CASP2, CBX4, CCDC86, CCM2, CDC20, CDT1, CDYL, CEP170B, CHAF1B, CHAMP1, CLASP2, CLASRP, CLK3, CNOT12, COBL, CXCR4, DDX21, DENND4C, DIDO1, DLG5, DPM1, DPYSL2, DTX3L, DYNC1LI1, E2F1, EEF2K, EGFR, EIF4G1, EPPK1, EXOC7, FAS, FCHO2, FLYWCH2, FNBP1, FNBP1L, FOSL2, GNG12, GOLGA4, GPRC5C, GRB10, GTF3C2, H1-2, HEXIM2, HMGA1, HNRNPA1, HNRNPC, HSP90AA1, HSPB1, HTATSF1, IL6ST, ILF3, ILRUN, IRF2BP1, IRF2BP2, IRS2, IWS1, JUND, KCTD12, KHDRBS1, KIF1B, KIF4A, LARP7, LATS1, LATS2, LIG3, LIMA1, LMNA, LMO7, LUC7L2, MAP4, MAP7D1, MARCKSL1, MATR3, MCM2, MEPCE, MOB1A, MPZL1, MSL1, MTMR6, MTOR, MYPN, MYSM1, NAP1L4, NASP, NAV1, NCAPH, NCBP1, NCOR1, NDRG1, NOC2L, NOP58, NPDC1, NPM1, NUCKS1, NUF2, PABIR2, PALLD, PCM1, PFKFB2, PHLDB2, PIAS1, POLD4, PPP1R15A, PPP1R35, PPP1R3D, PPP1R7, PRP4K, PRRC2A, PSMA5, PTOV1, PTS, RANBP2, RBM15, RBM15B, RECQL4, RPL29, RPS20, RPS6, RRAGD, RSL1D1, SACK1B, SACK1H, SAFB, SCRIB, SH2D4A, SLC12A4, SLC20A1, SLC35F6, SLC38A1, SMARCC1, SMNDC1, SON, SPAG9, SPINDOC, SQSTM1, SRRM1, SRRM2, SRSF11, SRSF2, SRSF6, STK11IP, SZRD1, TACC2, TBC1D4, TCOF1, TFAP4, TFRC, TJP2, TLN2, TMEM201, TMEM237, TOMM22, TOPBP1, TPD52, TPD52L2, TPR, TRA2A, TRIM47, UBAP2L, UBE2J1, UBTF, ULK1, UNG, VAMP8, VIM, WEE1, XRCC6, YTHDC1, ZC3H11A, ZKSCAN1, ZNF639, ZRANB2, ZYX

Column: srep17307-s2.xls-Phosphosites-Unnamed_7
Caption: Supplementary Table 1
Genes (1027): AAK1, ABCC4, ABCF1, ABI1, ABI2, ABL2, ACAP2, ACIN1, ACLY, ACSS2, ACTL8, ACTMAP, ACTR8, ADAM9, ADARB1, ADD1, ADRM1, ADSL, AFAP1, AFF1, AFF4, AGAP1, AGFG1, AHNAK, AHNAK2, AIFM1, AJUBA, AKAP1, AKAP11, AKAP13, AKAP17A, AKT1S1, ALS2, AMFR, ANAPC1, ANK3, ANKLE2, ANKRD17, ANKRD28, ANKRD54, ANKZF1, ANLN, ANP32B, ANTXR1, ANXA2, AP1AR, AP3B1, AP3D1, AP5Z1, API5, ARAF, ARFGAP1, ARFGAP2, ARFGEF2, ARHGAP10, ARHGAP12, ARHGAP17, ARHGAP29, ARHGAP32, ARHGAP35, ARHGEF11, ARHGEF12, ARHGEF16, ARHGEF18, ARHGEF2, ARHGEF5, ARHGEF7, ARID4B, ARK2N, ARL6IP4, ARNT, ARPP19, ART4, ASPM, ASPSCR1, ATF7, ATF7IP, ATG2B, ATN1, ATP13A1, ATP13A3, ATP2B1, ATR, ATRX, ATXN2, ATXN2L, AUP1, AVEN, BABAM1, BAG3, BAG4, BAG6, BAIAP2, BAIAP2L1, BAP1, BASP1, BAZ1A, BBX, BCAR3, BCL3, BCL9, BCL9L, BCLAF1, BCOR, BEGAIN, BICD2, BIN1, BLTP3A, BNIP2, BNIP3, BOD1L1, BRAF, BRD2, BRD3, BRD4, BRD8, BRD9, BRF2, BSG, BUD13, C11orf58, C19orf33, C1orf35, C8orf33, C9orf40, C9orf78, CABIN1, CAD, CAMSAP1, CAMSAP2, CANX, CAP2, CARHSP1, CARMIL1, CARS1, CASK, CASP2, CAST, CAVIN1, CAVIN3, CBL, CBX1, CBX3, CBX4, CC2D1A, CCDC137, CCDC6, CCDC86, CCM2, CCNK, CCNL1, CCNL2, CCNY, CCNYL1, CD2BP2, CD44, CDC16, CDC20, CDC42BPB, CDC42EP1, CDC42EP4, CDC6, CDK11A, CDK11B, CDK12, CDK13, CDK16, CDK2, CDK7, CDK9, CDS2, CDT1, CDYL, CENPA, CENPF, CEP170, CEP170B, CEP192, CEPT1, CFL1, CFL2, CHAF1B, CHAMP1, CHD1, CHD3, CHD4, CHD8, CHL1, CHLSN, CHMP7, CIAPIN1, CIC, CIT, CLASP1, CLASP2, CLASRP, CLCC1, CLINT1, CLIP1, CLK3, CLMB, CLN6, CLSPN, CLTA, CNKSR1, CNNM3, CNNM4, CNOT12, CNOT3, COASY, COBL, COPA, COPB2, CRTC2, CRTC3, CSNK1E, CSNK2B, CSTF3, CTDP1, CTNNA1, CTNNAL1, CTNND1, CTPS1, CTR9, CTTN, CTTNBP2NL, CUL4A, CUL4B, CWC22, CWC25, CXCR4, CXorf38, DAB2, DAB2IP, DAXX, DBN1, DBNL, DBR1, DCAF1, DCAF15, DCP1A, DDB2, DDI2, DDX20, DDX21, DDX23, DDX5, DDX55, DENND1A, DENND4C, DFFA, DHX29, DIAPH3, DIDO1, DIS3L2, DKC1, DLG5, DMAP1, DMD, DNAJB6, DNAJC17, DNAJC5, DNTTIP2, DOCK5, DOCK7, DPM1, DPYSL2, DROSHA, DSG2, DSP, DSTN, DTD1, DTL, DTX2, DTX3L, DUT, DYNC1LI1, DYRK1A, E2F1, EAF1, EDC3, EDC4, EEF1D, EEF2, EEF2K, EFHD2, EGFR, EGLN1, EHBP1L1, EHD2, EIF2A, EIF2AK2, EIF2AK3, EIF2AK4, EIF2B4, EIF2B5, EIF3A, EIF3C, EIF3D, EIF3G, EIF3H, EIF3J, EIF4A3, EIF4B, EIF4EBP1, EIF4ENIF1, EIF4G1, EIF4G2, EIF4G3, EIF5B, ELAC2, ELAVL1, ELF1, ELL, ELL2, EMD, EML3, EML4, ENAH, EPB41L1, EPPK1, EPS15, EPS15L1, EPS8L2, ERAP1, ERBB2, ERC1, ERCC5, ERCC6L, ERF, ERMP1, ESF1, ESYT1, ESYT2, ETV3, EVPL, EXO1, EXOC7, EXOSC9, EZH2, FAF1, FAIM, FAM124B, FAM53B, FAM53C, FAM76B, FAM91A1, FANCI, FARP1, FAS, FBXL2, FBXO4, FCHO2, FERMT2, FHOD1, FKBP15, FLII, FLNA, FLNB, FLYWCH2, FMNL1, FNBP1, FNBP1L, FNBP4, FNDC3B, FOSL2, FOXC2, FOXK1, FOXK2, FOXL2, FZD6, G3BP2, GAPVD1, GBF1, GDI2, GFPT1, GGA3, GIGYF2, GIT1, GNG12, GNL1, GNL3L, GOLGA4, GOLPH3, GON4L, GORAB, GORASP2, GPALPP1, GPATCH8, GPI, GPN1, GPRC5C, GPS1, GRAMD1B, GRB10, GSE1, GSK3B, GTF2F1, GTF2F2, GTF2I, GTF3C1, GTF3C2, GTPBP1, GTPBP4, H1-10, H1-2, H1-4, H1-5, HACD3, HARS2, HCFC1, HDAC1, HDAC2, HDAC4, HDAC7, HDGF, HERC2, HEXIM2, HGH1, HIF1A, HIRIP3, HJURP, HLCS, HMGA1, HMGN1, HMGN5, HMOX1, HNRNPA1, HNRNPC, HNRNPK, HNRNPM, HNRNPU, HNRNPUL1, HNRNPUL2, HP1BP3, HPS5, HSF1, HSP90AA1, HSP90AB1, HSPB1, HSPH1, HTATSF1, HUWE1, IARS1, ICAM1, IGF2BP1, IL1RAP, IL6ST, ILF3, ILKAP, ILRUN, INPPL1, INTS3, IQGAP1, IRF2BP1, IRF2BP2, IRS2, ITPR1, IVD, IWS1, JMY, JPH1, JPT1, JPT2, JUND, KANK2, KAT2B, KAT7, KCTD12, KDM1B, KDM2A, KHDRBS1, KHSRP, KIAA1143, KIAA1671, KIDINS220, KIF1B, KIF20A, KIF23, KIF4A, KIFC1, KLC1, KLC2, KLC4, KMT2A, KPNA2, KPNA5, KRR1, KRT13, KRT7, LARP4, LARP4B, LARP7, LASP1, LATS1, LATS2, LBR, LEO1, LIG1, LIG3, LIMA1, LMNA, LMO7, LRBA, LRRFIP1, LRWD1, LSM11, LSM12, LSM14A, LUC7L, LUC7L2, MACF1, MACO1, MADD, MAF1, MAGED2, MAP1S, MAP2K2, MAP3K2, MAP4, MAP4K4, MAP7, MAP7D1, MAPK1IP1L, MARCKSL1, MARK2, MARVELD2, MATR3, MCM2, MCM4, MCMBP, MECP2, MED1, MED12, MED26, MEF2D, MEPCE, MET, MID1, MIDEAS, MIGA2, MINK1, MISP, MKI67, MLH1, MLLT1, MLLT3, MLLT6, MNX1, MOB1A, MORC2, MOV10, MPDZ, MPZL1, MRTFA, MSH6, MSL1, MTA1, MTA2, MTCL2, MTDH, MTFR1, MTMR6, MTMR8, MTOR, MTSS2, MYBBP1A, MYH9, MYO9B, MYPN, MYSM1, MYT1, NAA30, NAP1L1, NAP1L4, NASP, NAV1, NBN, NCAPD3, NCAPH, NCBP1, NCOA3, NCOA7, NCOR1, NDC1, NDRG1, NDUFV3, NEFH, NELFA, NELFB, NELFE, NF1, NFATC2IP, NFIC, NFRKB, NFX1, NHERF1, NHSL3, NIBAN1, NIFK, NIPBL, NKAP, NMT1, NOC2L, NONO, NOP58, NOTCH2, NPDC1, NPM1, NSFL1C, NSRP1, NSUN2, NSUN5, NUCKS1, NUCLEOLIN, NUF2, NUP107, NUP153, NUP188, NUP88, OBI1, OBSL1, OCIAD1, OGFR, ORC2, ORC6, OSBPL10, OTUD5, PA2G4, PABIR1, PABIR2, PAGR1, PAK1IP1, PAK2, PALLD, PALMD, PANK1, PANK2, PARVA, PATJ, PAXBP1, PAXX, PBK, PBRM1, PBXIP1, PCDH7, PCIF1, PCM1, PCYT1A, PDAP1, PDCD4, PDCD6IP, PDE3A, PDE4B, PDHA1, PDLIM5, PDS5B, PDZD8, PFKFB2, PGK1, PGM1, PGRMC1, PGRMC2, PHACTR4, PHC3, PHF21A, PHKB, PHLDB2, PI4K2A, PI4KB, PIAS1, PIK3C2A, PIK3C2B, PKM, PKN2, PKP3, PLEC, PLEKHG3, PML, PNISR, POLA1, POLA2, POLD4, POLE4, POLR1D, POLR1F, POLR3C, POM121C, PPAN, PPHLN1, PPIG, PPIL4, PPP1R10, PPP1R13L, PPP1R15A, PPP1R35, PPP1R3D, PPP1R7, PPP2R5A, PPP2R5D, PPP4R3A, PRC1, PRCC, PRKCA, PRKCD, PRKD3, PROSER2, PRP4K, PRPF3, PRPF38A, PRPF38B, PRPSAP2, PRR12, PRRC2A, PRRC2B, PRRC2C, PSIP1, PSMA5, PSMD1, PSMD2, PSME2, PSMG1, PSRC1, PTBP3, PTMA, PTOV1, PTPN12, PTPN2, PTS, PXN, PYM1, RAB12, RABGGTB, RAC1, RAD18, RAD51AP1, RAD54L2, RALGAPA1, RALGPS2, RALY, RANBP2, RANBP3, RAPGEF6, RASAL2, RBBP5, RBBP6, RBM10, RBM14, RBM15, RBM15B, RBM17, RBM23, RBM25, RBM26, RBM33, RBM42, RBMX2, RCC1, RECQL4, RECQL5, REEP4, REPS1, RETREG2, RFC1, RFX5, RIC8A, RIN1, RIOK1, RIPOR1, RLIM, RMDN3, RMP64, RNASEH1, RNF113A, RNF19A, RNF20, RNPEP, ROBO1, RPGR, RPL12, RPL14, RPL18, RPL19, RPL23A, RPL29, RPLP1, RPLP2, RPRD1B, RPRD2, RPS2, RPS20, RPS6, RPS6KA1, RPS6KA4, RPS6KB1, RPUSD2, RRAGD, RRAS2, RRBP1, RREB1, RRM2, RRP15, RRP1B, RSBN1L, RSL1D1, RSRC2, RTKN, S100A11, SACK1B, SACK1G, SACK1H, SAFB, SART1, SBF1, SCAF1, SCAF11, SCAMP3, SCML2, SCRIB, SEC31A, SEC62, SEMA4B, SEPTIN7, SERBP1, SET, SETX, SF1, SF3B1, SGK2, SGPP1, SGTA, SH2D3A, SH2D4A, SH3PXD2A, SH3PXD2B, SIN3A, SIRT1, SKIC2, SKP1, SLC12A4, SLC20A1, SLC30A1, SLC35B2, SLC35F3, SLC35F6, SLC38A1, SLC39A7, SLC4A1AP, SLC4A2, SLU7, SMAD2, SMAP1, SMARCA2, SMARCA4, SMARCC1, SMARCC2, SMCR8, SMNDC1, SNIP1, SNRNP200, SNRNP70, SNTB1, SNTB2, SNW1, SON, SORBS2, SORBS3, SOS1, SOWAHC, SPAG1, SPAG9, SPAST, SPHK2, SPINDOC, SPTBN1, SQSTM1, SREK1IP1, SRGAP1, SRGAP2, SRPK2, SRRM1, SRRM2, SRRT, SRSF11, SRSF2, SRSF6, SRSF9, SSB, STIM1, STIM2, STIP1, STK10, STK11IP, STK24, STK32C, STMN1, STRIP1, STUB1, STXBP5, SUDS3, SURF6, SYAP1, SYNRG, SZRD1, TACC2, TACC3, TADA3, TBC1D10B, TBC1D13, TBC1D15, TBC1D4, TCEA1, TCEAL1, TCEAL4, TCOF1, TERF1, TERF2, TFAM, TFAP4, TFRC, TGFBRAP1, TGOLN2, THOC2, THRAP3, TJAP1, TJP1, TJP2, TJP3, TK1, TKT, TLN2, TMEM201, TMEM237, TMF1, TMX2, TNRC18, TNS3, TOB1, TOE1, TOMM22, TOPBP1, TOR1AIP1, TP53BP1, TP53BP2, TPD52, TPD52L2, TPR, TRA2A, TRAFD1, TRIM11, TRIM24, TRIM25, TRIM29, TRIM3, TRIM47, TRIO, TRIP10, TRIP11, TRIP12, TRMT1, TRMT5, TSC1, TSC2, TSLIG2, TSSC4, TTC33, U2AF2, UBA1, UBAP2L, UBE2J1, UBR5, UBTF, UFL1, UHRF1, UIMC1, ULK1, UNG, URI1, USB1, USP39, USP47, VAMP8, VDAC2, VIM, VPS35, VPS4A, WAPL, WASL, WBP11, WDR44, WDR62, WDR77, WEE1, WNK1, WRAP53, WRNIP1, WWC2, WWP2, XRCC1, XRCC6, XRN2, YAP1, YRDC, YTHDC1, YTHDC2, ZC3H11A, ZC3H13, ZC3H18, ZC3H4, ZC3HC1, ZCCHC8, ZFC3H1, ZFP91, ZFYVE19, ZKSCAN1, ZNF217, ZNF318, ZNF428, ZNF579, ZNF639, ZNF768, ZNF853, ZNRF2, ZRANB2, ZRSR2, ZYX, ZZZ3
